Paper: PMC7993581
Source: Rummagene, which extracts columns of genes from supplementary tables. Genes are given as human symbols even where the study used another organism, and not in the table's order.

Column: dgaa950.nxml--Gene
Caption: 28 genes, the majority of which have been reported to be involved in tumorigenesis (**Table 2**)  DNA methylation markers located in promoter regionsKAZALD1HMX3bGPC5SIX6bWNK4bHOXB3bGATA6-AS1CBLN2POU3F3LRRTM1RBM47LINC00689HOXA5bAJM1MYEF2RORAbLGALS1NEURL1AQP5FRYKCTD12bRFNGTNPO2LYL1bEPHX3ADAMTS10LINC00884DDAH2b
Genes (25): HMX3, RFNG, POU3F3, WNK4, SIX6, TNPO2, LGALS1, CBLN2, HOXA5, RORA, AJM1, ADAMTS10, LYL1, RBM47, MYEF2, LRRTM1, KCTD12, KAZALD1, NEURL1, GPC5, AQP5, EPHX3, FRY, HOXB3, DDAH2
